Source: Rummagene, which extracts columns of genes from supplementary tables. Genes are given as human symbols even where the study used another organism, and not in the table's order.

Genes (11): ABCC4, ACOD1, CYP4F3, EXOC6, FBXL5, GIMAP7, MARCKS, POC1B, PREP, RASAL3, SOD2
Column: pone.0159194.s007.xlsx-Sheet1-Unnamed_1
Caption: for up- and down- regulated genes at 2 WPI respectively and S5 Table and **S6 Table**  List of DOWN-regulated genes and TPM (transcripts per millions) values in PBMCs from sheep at 8 weeks post infection with Fasciola hepatica.(XLSX)  Click here for additional data file

Genes (114): ADGRE3, ADORA3, AHSP, AIF1, AKR1C1, ALOX5, ALOX5AP, ANG, AQP11, ARL4A, ART5, ATP5IF1, BCL2L15, BLVRA, BLVRB, BPI, BST2, C19orf38, C1QB, C1QC, C4BPA, CAMK1, CCL2, CCL23, CD300LB, CD300LD, CD63, CD9, CEBPD, CEBPE, CES1, CKB, CLDN15, CLEC3B, CLEC4E, CLEC6A, COXFA4L3, CRYL1, DAPK2, DENND2A, DUSP6, DYNLL1, DYNLT1, EBI3, ECM1, EEF2, EEPD1, FCN2, FHL3, FUOM, GADD45G, GAPT, GATA1, GLIPR2, GNG11, GPATCH3, GPX4, GSN, HCK, HEXA, HLA-A, HLA-DRB1, HP, HSH2D, INKA1, ISCA1, LGALS9, LRG1, LTC4S, MGST1, MRPL50, MRPS25, MS4A7, MYL12B, NAGPA, NDUFB1, NFAM1, NFE2, NR1H3, OAZ1, OXT, PADI4, PF4V1, PGLYRP1, PRG3, PTGDR2, PYCARD, RAB32, RAMP2, RETN, RNASE6, S100A10, S100A11, S100A12, S100A4, S100A8, S100A9, SEC11C, SLC43A3, SMAD2, SPSB2, STARD5, SYTL1, TALDO1, TARM1, TFF2, TGFB1, TIMP2, TM4SF5, TMSB4Y, TPPP3, TYROBP, UBL5, USHBP1
Column: pone.0159194.s004.xlsx-Sheet1-Unnamed_1
Caption: **S3 Table**  List of up-regulated genes and TPM (transcripts per million) values in PBMCs from sheep at 2 weeks post infection with Fasciola hepatica.(XLSX)  Click here for additional data file

Genes (53): ADGRE3, ALOX15, ALOX5, ALOX5AP, ANG, BHLHE40, C4BPA, CAMK1, CCL4L2, CCR3, CD244, CD300E, CD300LB, CD300LD, CDO1, CEBPE, CHPT1, COLEC11, DAPK2, DUSP10, FABP5, FCN2, GADD45G, GAPT, GATA1, HIC1, HTATIP2, IL18RAP, INSYN1, LGALS9, LILRB2, LIMK2, LYZ, METRNL, OXER1, OXT, P2RY14, PADI4, PGD, PHLDA1, PRG3, RAMP2, RNASE4, RNASE6, SERPINB3, SLC43A3, SLCO4C1, SMAD2, TFF2, TM4SF5, UBTD1, USHBP1, VPS51
Column: pone.0159194.s006.xlsx-Sheet1-Unnamed_1
Caption: **S5 Table**  List of up-regulated genes and TPM (transcripts per million) values in PBMCs from sheep at 8 weeks post infection with Fasciola hepatica.(XLSX)  Click here for additional data file

Genes (40): ABCA2, ACSL4, ANKRD52, ATRX, CCDC69, CCNY, CCR7, CD163L1, CD22, CD27, CD28, CHD3, DDX18, DUSP7, EPB41L2, EXOC6, HUWE1, IKZF3, KDM3A, KIAA0040, L1CAM, LDLRAD4, LENG8, LIMD1, MACF1, MED20, NDEL1, NUAK2, P2RY8, PLCG1, PLEC, PLK3, RNF125, SPATA13, SPOCK2, SPTBN1, SRRM2, ST3GAL1, TCF12, ZAP70
Column: pone.0159194.s005.xlsx-Sheet1-Unnamed_1
Caption: S3 Table and **S4 Table**  List of DOWN-regulated genes and TPM (transcripts per million) values in PBMCs from sheep at 2 weeks post infection with Fasciola hepatica.(XLSX)  Click here for additional data file

Paper: PMC4954650
